Paper: PMC12885027
Source: Rummagene, which extracts columns of genes from supplementary tables. Genes are given as human symbols even where the study used another organism, and not in the table's order.

Column: v1.xml-Table_1-Protein_names_on_JKP
Genes (13): TNFRSF1A, IL1R1, EFNA4, CD160, TNFRSF1B, WFDC2, PI3, HAVCR1, DLL1, SDC1, EPHA2, LAYN, NECTIN4

Column: v1.xml-Table_1-Entrez_Gene_Symbol
Genes (21): LTBR, TNFRSF10A, TNFRSF1B, TNFRSF1A, CD160, NECTIN4, RELT, WFDC2, PI3, SDC1, TNFRSF4, EFNA4, EPHA2, GFRA1, DLL1, EDA2R, LAYN, TNFRSF6B, HAVCR1, CD27, IL1R1
